Paper: PMC11293400
Source: Rummagene, which extracts columns of genes from supplementary tables. Genes are given as human symbols even where the study used another organism, and not in the table's order.

Column: 504.nxml-Table_2-DNA_RNA_helicasesa
Genes (10): DDX1 DDX17 DDX19B DDX21 DDX41 DDX47 DHX9 FANCM SMARCAL1 ZRANB3
